Paper: PMC4153622 (part 2 of 3)
Gene lists read by software from the paper's tables and supplementary files (Rummagene). Names were converted to human gene symbols, whatever the organism studied; row order is not kept.

Column: aging-06-545-s001.xlsx-P10-P24_GEx-ILMN_GENE
Caption: (PD 38, PD 47, and PD 54) were determined using Illumina® Gene Expression BeadChips (**S1**)
Genes (2065): SGTB HACD1 PPP1R10 RBPMS2 ADRM1 TMEM138 NFKBIE NHERF1 SLC35E1 DNAJC8 COMMD5 KCTD6 NPAT CGGBP1 ATL2 CENPL GDF15 PTGES3 RHBDF1 YIF1A PTDSS2 NETO2 CD44 GYPC H2AX CYP4V2 UBQLN3 SRSF7 CCND2 ITGB5 CTTN DCTD ZNF770 ADAMTSL4 ZNFX1 H2AC6 ID1 CKS1B BCL2L1 NR1H2 TM4SF1 KIAA0586 RSBN1 TROAP NPDC1 EFEMP2 AKAP12 SNRPB TESK1 CENPT PIP5K1C BCL2L2 ZNF26 IRAK2 ARHGAP24 ATP6AP1 KCNF1 TFRC NEFH NUDT14 PRRX2 MFAP4 GPX3 WDR1 PDCD6 WFS1 SPATA13 ASAP1 FBXW5 NSA2 SRSF1 CALM3 URB2 CASP6 EZH2 CDCA7 DDX27 CALM1 WEE1 TTF2 PRR11 ZFP36 ACSL3 PTBP2 MRPS23 MPRIP H2AC19 TNFSF12 CXCL12 ZNF689 EBNA1BP2 PRPF19 SRSF2 LOXL4 SRGN TTLL4 RHOB MRPL41 MBIP HMGB2 CCDC106 SKP2 TCIRG1 UBE2E1 RDH10 NEIL2 CCDC92 KHDRBS1 STING1 CCNA2 CENPV TCTA CDCA2 DBI SINHCAF CENPU ENPP1 GAS2L3 BASP1 LYRM1 POMT1 MSH6 C1R PCYOX1 DAB2 PSMA2 TRIM8 NINJ1 PLEKHG3 SYNGR1 LRRC58 CLDN11 MNT NGRN TMEM39A TMEM177 NOP56 PRDX5 RPL26 FST SEC13 EIF3K PGM1 RPA3 VAMP3 KLHL21 HNRNPA1 IFFO1 NUAK2 AMD1 TAF1B HHEX H2BC21 TNFSF4 ORC1 TRIM21 ZNF766 RNASEH2B INTS3 KIF14 PNMA1 DSCC1 HSD17B12 MYOF LMOD1 PLK4 MYH10 LRRN3 ELF2 SV2A MAP1A ZNF462 MTCH1 IL17D ANXA1 PPP2R1A MRPL30 CDIPT TPX2 TACC1 SETMAR TSPYL1 BEND6 BIVM CAPG MATN2 CBX1 NDEL1 RGS17 SGIP1 LEMD2 SMAD6 EPHB4 BAG3 CTPS2 SLC33A2 PLPPR4 DENND2A MED1 KIF4A PFKFB3 SNRPF CTNNAL1 DTL CCNB1 ZFPM1 CPSF4 OGFRL1 TSPAN6 CIB1 H1-2 SUPT16H MMP10 KDSR PCF11 PSTPIP2 SERPINB1 SLMAP COQ5 KDM2B CFDP1 NDUFV2 SCG2 MAP3K20 CENPE UBALD1 ATP6V0A1 PPP1R7 ANTXR1 CARD10 TIMM22 MFSD11 CEBPZ OSGIN1 FHL1 RPL30 LMNB2 SHANK3 RIF1 CKAP4 ZSCAN18 POLR3GL RILPL2 FTH1 BUD13 MFSD1 CHAC1 AACS ZNF148 HLA-DRB3 CCDC59 PIN1 HBD TMEM39B HMOX1 GPC6 IFI27L2 GARRE1 COL15A1 ABHD10 ITPA GFPT2 POLD4 CCL2 NEK6 SNX3 NEURL1B STAM DDX39A TOR3A RASSF7 FAM107B SH3PXD2B UHRF1 HNRNPAB HNRNPD SSRP1 ZNF480 SLC4A4 WDR70 TSPAN3 TRIP13 GBP2 MTFP1 BRD7 CLEC11A CCDC89 GNAI2 EVA1A DDX24 MXD3 CLIC3 TNFRSF1B HAS2 RUMY4 MRPL34 SACK1D TBC1D20 RACGAP1 H2BC12 CERS2 IDH3G UBE2C RUSC2 TAP1 GLO1 H4C8 LSM2 ATP5PB EXOSC4 ZNF318 VKORC1 WDR12 SOX11 NUP153 PLPPR2 TUBGCP4 NUP35 RAD51AP1 PTS SNTA1 GSTO2 MGST2 IDS BUB1B ACOT9 HLA-E CCDC107 ZNF35 FAR2 CSRP2 JTB STMN3 FSTL3 OIP5 OXTR SDF2 PEX11A TSEN15 CCP110 TXNIP NSFL1C RMDN3 GSDMD DLGAP4 AURKB IRF1 NAA15 FKBP5 FKBP1A DUT TPR IL1RAPL1 TUBB6 ABCB10 NECTIN2 ZMYND19 GRPEL1 XPO4 HAUS8 CEP44 KRT34 DARS2 RAMP1 SSR4 CDH11 FIBCD1 SPC24 SCARA3 ARID2 WIPI1 AMOT PFAS CYB561D1 TK1 MIS12 TCEAL4 SNRNP40 FEM1C HNRNPL SIGMAR1 PTPRK SH3BGRL3 PTTG1IP GABRB1 PIAS1 FEN1 BLCAP BLMH KCTD5 NCSTN FAM53C ECHDC3 EXOSC3 CYB5A CPEB4 SMAD4 TACC3 WHAMM LHFPL6 AARS2 CDC5L LRPAP1 STK40 HMGN1 PM20D2 MMP3 CAMK1 PACSIN3 VPS37B ALMS1 PARL PLOD1 NUP37 NACC2 CCDC138 SLC66A3 RPIA RNF103 ASNS CNTNAP1 TICAM2 GLCE PRMT6 CDC42BPA NOL11 SIX5 NOC3L LGTN ACTG2 DAXX SLC31A2 ASF1A SKA2 ROBO3 ETFRF1 SERPINE2 PIMREG RELA RAB4A PECR VRK1 MAN2B2 NUMB NIF3L1 DCAKD VPS72 KCTD3 GPRC5A NXT1 IDH2 DDA1 TRPC4AP ENDOG SSBP1 H2AC20 MGAT1 LIG1 MCM5 BNC2 TWSG1 XPO5 ERH P3H4 FUS MED20 PPP2R5E STC1 COL6A3 CWF19L1 CDH6 EEF1G GMCL1 MECP2 NUF2 EXOSC9 AP1S2 PIGT IER3 GBA1 ZNF215 BDNF NXT2 TAF7 KIF20A NBPF10 FAS TOB1 MID1 CABLES1 S1PR3 NRSN2 CYBA PHLDB1 CENPA ZNF326 DAGLB PKP4 GAK ELF3 ALDH2 MARCKSL1 BATF3 ZNF622 XPO1 PSIP1 RHBDF2 KARS1 TAGLN HMGN2 PINK1 CHD1 LIPT1 AUTS2 EXOSC8 TFAM SDSL YPEL5 CLPTM1 PHPT1 CYB561D2 LMBR1 SPPL2A KLF6 MTA2 SNRK TMEM132A TWIST1 ETHE1 BNIP3 TMBIM1 DNMT1 PLCXD1 TUFM RAB40B ECI2 MED24 RAB3B HES4 KIRREL1 CAMK2N1 ARHGEF2 HCFC1 PUF60 CHST3 PLEKHA1 CISD1 RAB11FIP5 HSPA5 IGFBP7 ZBTB33 GSTT1 DOLK PLCB4 MSL3 SMYD4 BUD23 UBA7 PNPLA6 CTNNA1 ZBTB4 CNOT8 MAGOH NT5DC2 ZNF217 ANO6 ITGA3 SPC25 CDKN2AIP FLII ARHGAP10 NOMO1 ARL2BP RIPK2 CAMLG FOXM1 THOC6 EFNB1 CTSD CHST15 MCCC1 TIMELESS TAF4 GART DSTN MOGS MCOLN2 JAGN1 EML3 ANXA11 CAPZB PAM ACOX3 COPZ2 ACTN1 TPM4 PTTG1 DBNDD1 MRAS JUN LSM10 NID1 FRMD8 MELK PPP1R14A PIGK UTP4 ATOSB TMEM208 MRPL12 SLC44A1 RAB8B PNPO WDFY1 TIPE1 RAB21 SELENOW AP2M1 BLVRA SHROOM2 EXTL1 GGH RCOR3 ABLIM1 HINT2 CADM1 ATP5MF LSM5 SDF4 LRIG1 CHPF HSPB3 COQ10B FHIP2B MFGE8 DHX9 CALD1 BRMS1 SHTN1 NUBP1 PPP3CC MYC ARHGAP32 POSTN EXOC7 NEK2 NUP93 CDC25C CSRP1 PLAC9 ATP6V1D RBM23 PEX16 TBC1D2 DESI1 PHF3 PDS5B FAM193A CHKA ZFHX4 LIMS2 MAP3K5 SIX4 PPP2CA KLHL36 PIM1 PRRX1 TSPAN10 CTBS RILPL1 ANXA3 IFIT2 NPAS1 KNTC1 EML4 NCAPG2 RNASEH2A BUB1 TEX10 CDC37 FGL2 ADCY7 CERCAM CENPF ARL6IP1 FANCI ZBTB9 IGF2R TBC1D16 MYCBP2 GTSE1 PFDN6 UIMC1 ODC1 REV1 SRBD1 GDE1 FADS2 TGFBR3 RELB PCNT DPM2 TIPIN B9D2 GORASP2 DHX8 TLCD5 PRDX6 SLC22A4 FAM13B TSPAN17 GSS RPUSD1 ECM1 RCOR2 SLX4 HPS3 UBR3 GFPT1 TSSC4 POLR1E EHBP1L1 KLC1 ZNHIT1 PCBD1 UBR4 MDK MXRA5 KATNIP LSM14A POLA1 SPON2 TMED10 DCLRE1A MSRB3 LDB2 MPC2 CCNT1 NCAPG DYNLRB1 SNN RBM10 SERPINB7 EHBP1 INA TGFBI EEF1A2 TEAD2 MCAM CHEK1 POMGNT1 CLIC4 M6PR ILF3 TNFRSF10B CD151 CDCA5 HAUS7 RUMY2 CDCA3 LSM3 TOR1B LAMP1 MLLT3 STARD8 PRIM1 AEBP2 TARDBP DCAF12 RAB3GAP1 CLPTM1L ALKBH6 CDC25A SNTB1 ARHGAP19 HNRNPC H2AZ2 STOML2 TSKU NNMT MRPL48 KLHL3 SPA17 DENND10 RAB38 PXN CYTH2 ITGB1 SPOCK1 PPP1R3C RANBP1 CKAP2L SH3GL1 SERTAD1 UCHL1 DHX38 POLE2 UBQLN2 LMBRD1 SLC75A1 HSPB8 LIX1L KIF15 NEDD8 SERBP1 PBK SERINC2 DYRK4 ZNF395 PARP1 CYB5R3 CCSER2 ALKBH2 CTXN1 TYW3 PNKP SETD2 GRN GABBR2 PSMC4 CSTF2 FGF5 ASPM MPPE1 TSPO BARD1 SMARCA5 GRB2 RNH1 ZNF521 MRPL43 RFTN1 TCF12 CTSZ THAP12 SLIT2 SLC25A28 FAM89B YRDC SLC20A1 PRICKLE2 RBM4 ENG PAFAH1B3 MYL9 CASP2 DSN1 DTNA ADIPOR1 PRDX2 HACD3 ABCA1 RRAS CTPS1 ANAPC5 LYPD1 ATG14 MCM10 PLAT PAXIP1 SF3A3 NPC1 RAB5C RBBP4 ATP8B1 BCKDHA NES TSPAN31 NCOA4 RAD21 RECK SLC35A3 PRSS12 APRT ADD1 TOP1 FNDC4 ESRRA KPNA2 ARHGAP1 INPP5A APP TENT5A PLIN3 PGAP6 HDAC1 SEZ6L2 KIF2C TCF3 RFC5 DPYSL2 CCDC88A OSGEP EVL CCNF PNN DLG4 CSE1L DHX29 ADORA2B VAT1L LEPROT KIF22 CLIP3 SYTL3 SNRPB2 ATL3 MPZL1 MVP RANGAP1 DCTN5 TCF25 PEA15 JUP WWC1 CERS5 HTRA1 LITAF TNFRSF10D RTCA GK5 APEX2 CERS6 TOP2B KIF23 AHCTF1 DEDD2 RABAC1 SOD1 FBXO34 GNB1L ZNF621 CYB561A3 SLC10A3 RUFY3 STAMBPL1 TMEM50B ATOSA SLC38A6 AS3MT LRFN4 KIF20B ADGRG6 PERP AK1 MOSPD2 HADH NUP54 SF3B2 CALR WNK4 NOSIP HRH1 CEP295 TOPBP1 ANP32B SCAND1 PPP1CC REEP2 LAMP2 PLXNA3 CTSK CNDP2 PTGES2 TMEM167B ABHD16A ZNF532 PRR16 CDK4 UCK2 FTO ZNF226 KDM1A S100A3 KAT8 SUV39H1 PTGS1 GAR1 FBL CDO1 ISOC1 BRSK1 RBM4B MARCKS ELF4 CTDSP2 SMTN CWF19L2 RRM2 RSRC1 PHACTR2 AP4B1 HOXA6 SMC6 ATP2B1 CNRIP1 PLK1 VEGFC NECAP2 TBX2 CENPO ADAMTS1 NUP43 MKI67 MBOAT7 TYMS TLN2 DCHS1 NUCB1 MTMR4 MAEA GALNT5 EHD3 LYSMD2 UTP14A TFAP2A GINS2 CYB5D2 ECH1 PARP12 RAN FOXRED2 COMMD2 PBX3 MYBL1 AVPI1 PAWR NAGLU THAP10 RPS4X HMGB3 GPSM2 RPS15A MFAP5 IDUA IGF2BP2 BSDC1 DENND11 ANKRD1 HOXB7 CTNNBL1 ZSCAN9 MOAP1 SLC25A22 ITGB3BP COX7A1 ACTL6A CIRBP NMB MICU1 NUP160 CNN1 ABHD12 FAR1 PMPCA NFKB1 RBM12B FRG1 ZNF697 DUS4L RPL7 FCHSD2 SEMA6A MMACHC PPT1 NFXL1 KLHL13 HNRNPA3 PCED1B YWHAQ MCM3 PDLIM3 DIAPH3 TAX1BP3 MEF2D IPO11 MED4 CEP152 BRCA1 FAM234A MINDY3 DDX55 ZZZ3 CDKN3 BRI3BP TMPO NAGK ATP6V1A MXD4 MCM4 SNRPC GSE1 LMO4 ALDH7A1 CWC25 TBC1D31 DLGAP5 PPP2R5B KAT2A KLHDC8B RNASEH1 NEMP1 EXOSC10 CCNI KIFC1 DOCK10 SHARPIN ANLN USP3 SPIN1 DKK1 CEBPG NIBAN1 BAZ1B PYCARD NUAK1 ANKRD28 IL27RA DHRS7 TFPI2 WLS GMPS UBE2O FHIP2A BSCL2 PRPS2 B3GALNT1 SCD CDT1 OPTN TUBA4A ACAD11 ISCU CKAP2 OAF CDC42BPB AEBP1 NELFE ARHGAP45 SPIN4 RND3 EHD4 SAT1 PIEZO1 CD9 POLA2 DUSP23 ADAMTS6 ERCC6L TMEM131L THOC3 EPHX4 MRPL35 DUSP1 RPS21 NAT14 SENP7 CPAP TMED9 INF2 USP13 EXO1 DELE1 MAN1B1 TMSB15A GBF1 MCM2 PYGB MTHFS TSPAN13 PHIP DERA YARS2 ACAA1 SLC52A2 TST TRPM4 FIGNL1 MYL12A TIMP3 NOLC1 GBE1 NDUFA12 DHX32 MIOS ZDHHC12 NDUFS8 PRNP NCAPD2 MTERF3 RAB2B UBXN6 PKIA DKC1 CCDC77 TCEAL7 RFWD3 SEMA5A ARL6IP5 GLI3 ID2 GEMIN4 GAS1 FIS1 SCLY BAIAP2L1 SNCAIP DHRS1 TMEM205 BST1 CCDC18 CSNK1D PDLIM1 ATP6AP2 SSU72 HLX ATP6V0E1 TRIB3 INPPL1 FAM76B SPRY4 HS3ST3A1 CPQ PAICS MYLIP CNOT6 BRIX1 E2F2 TMEM98 SERTAD2 COL1A2 CKS2 GREM1 TCF4 DPP3 POLQ IGFBP6 PMM1 ZMAT3 CRTC3 MAMDC2 MAMLD1 SBDS TMEM179B PTBP3 TP53INP1 ADIPOR2 SHMT1 MDC1 ARFGAP1 UBTD2 SHC1 PLEKHA5 PLCG1 GTPBP6 SLC12A9 PXYLP1 SP1 SLFN11 HNRNPUL1 WRAP53 SCYL1 CSNK2B KPNB1 GNPTG YBX3 AK3 TMEM147 ZKSCAN2 MTF2 PCNA LRRC8A NTAN1 TOX2 TYK2 TRRAP ZDHHC1 RBM25 STXBP3 SMYD2 PEX19 CENPK GPC2 SLC16A3 GALNT2 PELI2 MET TSHZ1 TRNP1 CDC42EP4 EXOSC2 TMEM87A CENPN NUCKS1 SRP9 INTS9 RTL8C CLEC14A TNFAIP1 TRAK1 SMC4 H2AZ1 RALY APOBEC3B COX7A2 TUT4 MOV10 PGBD1 TMEM97 PRMT2 PYGL PPAT LDAF1 CCDC47 CCND1 PATL1 NDC80 YEATS4 GDI1 WDR75 TIMP1 MIX23 CDH4 DVL2 EFHD2 COL1A1 ECSCR NEDD1 ZFAND5 CSRNP1 RBM42 TMEM185A NBL1 XYLT2 IRS1 TRIM28 SPSB1 SGSH FAT1 ARL17A ZNF830 HJURP MCM6 VEZF1 SMAD3 MCU MMP1 P3H3 ATP2B4 ECHS1 CPSF3 SLC25A4 PCLAF SLC2A6 POLR3A ISG15 LRR1 ITGAE BECN1 NECTIN3 PPIH TMEM42 MTMR11 A2M AIG1 MAT2A TAF5 LBR SRSF4 CEP41 ACO2 GET1 TRO RFC1 COMMD4 SUZ12 SNRPA LCMT2 BAK1 CLEC16A STRADB ZNF280D COMT TMEM51 SF3B3 NOL8 CDK14 NARS2 ZFP36L2 FBXO5 RER1 SERF2 CKAP5 FUT4 MCM7 ZZEF1 NUP85 ODF2 CCNB2 TPD52L2 CYB5R2 TGFBR2 MLLT11 CCDC81 POLB OSBPL6 TNFRSF21 MATR3 THOC7 CCDC102A OAT SNX5 BIRC2 HMBOX1 HEBP1 TPRKB NAV3 STK32B EDN1 MMD CCDC15 TENT5C MOXD1 UTP14C PAQR8 SHPK NAV2 SEMA3A COL6A1 ZNF232 TTK FAM234B NUP205 ASF1B HBEGF CHURC1 H3-3B CCND3 CEP55 TMEM237 ASXL1 FBXL15 ATP6V1G1 CISD2 TCEA1 RAD54L SF3B1 SPOCD1 NFE2L3 GPRIN1 LRRC8C EDEM2 NR4A2 MASTL RPA1 HDAC2 TEX264 PRRC1 SLC31A1 KCTD10 CRIPT SCAMP3 SLC12A4 UFM1 GNA11 STOM MRPS9 TNPO2 PGD SLC37A4 RAI14 TIA1 CCDC90B MTPAP SKA1 ABCC3 COL3A1 SLC16A4 MTMR2 ACOT11 YKT6 FEZ2 PLCD3 EPHA2 DDX6 P4HTM PACS1 PHF19 HAGH DGCR8 ANGPTL2 RFC4 TGIF2 RAB32 SAP30 SGSM2 FLNC TUBB POLR1H OSBPL8 PTDSS1 MAGEF1 CPOX CDKN1B DNAJC25 IDI1 YIPF3 PTK7 FOXF1 PARP14 IGFBP5 TXNDC5 USP37 TAX1BP1 DACT3 BOLA2 TRPV2 TBCC SMAD7 UBE3C SAE1 PPP1R2 ASTE1 STUB1 NDFIP2 HBE1 POLR2L SF3A2 MAD2L1 ITGA2 CAD ADA THUMPD1 PDIA5 CAVIN2 TMEM150A RAB13 UGDH HCCS TENT5B UCP2 VASN KIF11 KATNAL1 TMEM134 PITX1 WDR91 SYTL2 TMEM101 SNX6 MPP4 TNFRSF14 COIL ARHGAP33 SLC25A43 SLC40A1 NUP62 SVBP RBM7 FLOT1 LARP4B PCOLCE CDCA4 TMEFF2 GAS6 ANGPTL4 FZD2 DDX18 ZBED4 OBI1 MPHOSPH10 ATP6V0B TTYH3 G3BP1 RECQL4 ATP6V1E1 TMED4 PKN3 SLC35A4 PLSCR3 ANKRD35 WHR1 CDC45 NGF CDC20 WDR37 GLS ULBP2 FAM111A FBXL2 MAD2L2 H2AC18 SC5D NT5C2 TMEM126A DEK CDK2 ARID4B COL16A1 BTN3A2 SOCS1 PLAGL2 RASIP1 CRIP2 RFC3 GFM1 KANSL1 ATP11C NHSL3 TNFRSF12A MTR CST3 HNRNPH3 SCO1 PLK2 TMEM175 PGLS IKBKG MFAP1 PRKDC MED19 CTSA NIPAL3 C2CD5 BCAP31 RPS7 PKMYT1 ADHFE1 ANO10 DPYSL3 DCAF6 SERPINH1 ATP2C1 PAK2 TP53INP2 ADNP2 CEP192 XPO7 STOML1 SLITRK5 TALDO1 DGKA ID3 CD81 GK MPDZ TBCB MITD1 PRPF4 OLR1 FBXW7 NICN1 ZMYM4 PXMP2 HASPIN CNIH4 MND1 ZCCHC9 PCM1 ZNF362 HMGB1 HNRNPUL2 ZC3H4 NDUFV1 H4C3 CEP95 GMNN TOM1 LYAR WDSUB1 NUDT11 CLK2 MT1G ARHGDIB SAFB KLHDC3 PARP2 HNRNPA2B1 GTF3C1 SAMD4A KCNJ8 CRABP2 ACIN1 SERINC1 METTL14 ZNF609 ATP5F1D CYB5R1 SPRYD3 NAP1L5 PRPSAP2 SALL2 NDUFB8 SMPD1 RAD51C SNAPC2 ATF2 NMRAL1 DUSP3 ITPKA GABARAPL1 TSC22D1 SPATA20 HIRIP3 ARPC4 SH3GLB1 RPL39L ATP6V0D1 ARNT2 HMMR CHSY1 MANBA PCSK7 TRMT5 LRP10 FOXRED1 CD59 SNRPG FADS1 BIRC5 VAT1 SERPINB2 NOTCH1 AGTR1 DYRK2 PGAM1 DNER FRMD4A AGPAT5 PDE5A ZFP91 SEC61G ZWILCH PHF10 DNASE1L1 POC1A MRPL54 AURKA SHC3 IFT56 VTI1B KIAA2013 EDIL3 ENY2 HEATR1 ALDH1A3 PRDM8 TMEM35A POP1 TKT BCHE PRPF38A LIN9 TRA2B RELN OCIAD2 WFDC1 PHLDA3 APH1B B4GALT5 FILIP1L PPIG SNX17 PIK3IP1 NAAA UGCG TMEM59 TSLIG3A DPM3 CDC7 HTRA2 TBC1D19 MCUB HYLS1 NRBP2 TPRG1L RDH5 ADCY9 CXXC5 MLPH RBMX CDCA8 RNASEK ITPR3 NUPR1 PIR SHISA5 CTDSPL2 CHCHD3 TMEM63B WBP4 GUK1 RPL21 FNTB HSPA1B GPR180 SORT1 RABL2B BAMBI COQ3 SRP14 PLA2G15 LRRC49 ADGRL2 ZNF337 GRINA FANCE FANCG LMNB1 NUDT3 ACYP2 ILF2 NDN MAT2B ACTR8 SUSD6 KISS1 ZNF823 CRTAP GNPDA1 MID1IP1 BLOC1S4 DRAM1 CDH13 MAP3K12 VMA22 RASD1 SLC25A39 AHNAK2 SLC4A2 HNRNPA0 TM9SF2 H2BC18 IPO8 BAZ1A NRP1 FOXE1 DONSON ALG12 ZFP69B CPS1 ERGIC3 RHBDD2 BDKRB1 SIL1 SLC36A4 CSNK1G1 SMARCC1 ZNF106 OLFML3 NPY ARPC1B PHF14 CAPNS1 DEPDC1B TNC PSRC1 FZD7 MGST3 ZNF22 SFRP1 DOCK11 CDC25B TOR1A GLE1 WBP11 SPAG5 PCOLCE2 NUP107 ARGLU1 SPATA18 PLPP3 SAP130 NUSAP1 CKB RPL36A COPS7A RP2 ELAC2 SH3PXD2A LRFN3 FABP4 DDIT4L ZNF775 SUB1 SERTAD3 HSPH1 VAMP2 ZMYM3 SMC2 RTL8A NEO1 CENPM SACS SEPHS1 NDC1 IER2 PRR3 SHC4 POLD1 ATG16L1 ADAM15 RPL39 MACROH2A2 TIMM10 FAM3C RBM15 ACADVL CCPG1 BCL3 CNPY4 RPA2 SGO1 NPM3 B3GLCT GGCT TMEM9B SRGAP1 THOC2 LSM6 SLC16A2 PSAP SEC11C SLC2A3 LYN RYBP TMEM43 KRTAP4-12 HNRNPR SEC14L1 TRIM59 KIAA1191 ANAPC1 MAOA INSIG2 ANXA6 MKLN1 DNAJC9 CMAS DHX33 FGD1 UBE2T GINS3 FBXO33 SUMF2 TMEM219 FBLN1 NR2C2AP ALDOC CEMIP2 IFT20 ZW10 PEX11B MCRIP2 TP53I13 TRIM22 SRPX2 BCL2L12 CPD CENPQ TRIM55 NCOA5 RBM14 COQ2 GABARAPL2 SARAF GIPC1 GPT2 ZBTB24 HSPA12A CCDC152 ARMC10 PRC1 UHMK1 DPP4 ISCA1 P3H2 SET XRCC3 RAB2A CXCL8 PPME1 MT1A TBL1X ARAP3 NT5E LAMB2 PDGFRB LIN7B PTN U2SURP TM2D1 GOLIM4 ATP6V0C ERI1 CRYBB2 GRPR TMEM47 STIL GSTO1 VWA5A CHCHD10 TOMM22 PAK1IP1 FCGRT CUEDC2 TTLL5 CREB3L2 DAP RRM1 KHSRP SCLT1 HYAL3 FLI1 EMC6 TOP2A NTF3 CAP2 FAM133B FANCB PELO SRFBP1 FOXC1 SHROOM3 SVIL ACTR1A BRI3 NGDN S100A16 POGLUT3 SH3BP1 ATOH8 RRM2B PTRH1 CBX5 PHGDH EEIG2 CHAF1B ACER3 CEP78 UPF3B PTGER2 REEP4 NOG CSTB RBM24 HPS6 UCHL5 THYN1 NME3 MGRN1 SIX1 PPA1 GULP1 HABP4 SMIM43 PRKCA RCC2 GPI XRCC5 ECT2 TRIOBP MT2A MED30 CORO1B

Column: aging-06-545-s001.xlsx-P10-P24_GEx-SYNONYMS
Caption: (PD 38, PD 47, and PD 54) were determined using Illumina® Gene Expression BeadChips (**S1**)
Genes (1145): SRFBP1 RACGAP1 SERTAD3 PMP22 IRAK2 SSRP1 CPSF4 PACSIN3 ACIN1 MICU1 FOXRED1 NAGK SLC2A6 UCP2 LEMD2 SRSF1 ATP2B1 MTMR4 SNRK PLXNA3 NFXL1 ADAM15 CTTN TSC22D1 UBQLN3 PFKFB3 GRN UBA7 RND3 KRT34 CENPL NIBAN1 ZNF318 PRKDC BBLN BLVRA ATR COIL SMAD3 CCDC167 SOCS1 B3GALNT1 H2AX ZBTB33 NOSIP CCDC47 PAK2 NT5C2 ARMC10 NEDD1 ABCA1 POLR3A PLCXD1 DUSP1 OPTN M6PR NCBP3 CSTB UGDH CKS2 PRMT2 IGFBP7 DENND2A IFFO1 SLC2A3 PRDM8 NRBP2 SEC11C CORO1B NINJ1 RPL36A MYH10 KLC1 CCNF PRDX6 PGAM1 TCEA1 TYK2 DOCK11 STMN3 PLAT SIX5 TXNDC5 TMED4 ENY2 KHSRP KIF23 PTK7 COMMD2 HMOX1 UCHL1 ALKBH2 ARHGDIB ARFGAP1 LCMT2 RFC1 ZMYND19 SOD1 LDB1 ID3 SLC31A2 SNRPB ISCA1 SSR4 RAB5C FAM193A SH3PXD2A TNFSF12 TSPAN17 FSTL3 CYP4V2 ITGA3 MTFP1 PELO ZMAT3 TMEM50B NREP GK OXTR LIN9 TFAP2A ACSL3 FADS2 SCAND1 PDS5B TBL1X BUB1B HMMR ADIPOR1 RP1 LMBR1 THYN1 RAB3GAP1 HJURP NUDT3 MBOAT7 CTNNBL1 BAZ1B ASTE1 TALDO1 CCN3 ATL3 ARL17A TIMM10 VTI1B ZFP36 DOLK ATOH8 GABARAPL2 MCM6 PTTG1IP CERS2 MSH6 MINDY3 ITGA2B EXO1 KDM2B RASSF7 SLITRK5 NACC2 TMEM205 MMD RBM10 TMEFF2 GALNT2 BORA SCO1 SRSF2 ARHGAP1 ANAPC5 RBMX PERP TRAP ATP8B1 ATP5MF BECN1 CNOT8 ZNF823 TRIOBP NCAPG2 RBM15 SH3GL1 PITX1 FOXE1 TFPI2 SELENOW MTA2 TOX2 KXD1 SPAG5 TK2 ANXA3 PTBP2 FAS NR1H2 TNFRSF10D TMEM97 PLCG1 TXNIP EEF1A2 TRAK1 RTL8A SERTAD1 SERPINH1 CDH11 RHBDF2 H2AC6 DEK PRADC1 CNN1 DCHS1 WDR83OS GDE1 PPP2R1A NPY H4C8 STRADB HCFC1 CCL2 ELAC2 PEX19 RAB11FIP5 PNMA1 BATF3 ACOT9 ZFP36L2 AHCTF1 WFDC1 ERGIC3 EXOC7 DGCR8 UBE2O GOLIM4 TCF12 S100A16 STOML1 RELN SUV39H1 OSBPL6 TUFM PNP CTSA JUP TAF7 SUMF2 TIMP1 ZBTB4 PCOLCE2 IL22 ATP6V0A1 YEATS4 ADGRG6 YIF1A TSKU POLR1H GEMIN4 ATP11C MED1 ZC3H4 PDGFRB SNRPA TOP2B FLII HDAC1 CLIP3 TCF25 BNIP3 FBXO5 CKAP2 OAF TSPAN6 OGFRL1 ATP6V0D1 BLCAP SUZ12 DDX27 MXD3 CEBPG SGO1 CKS1B DEDD2 INA ALG12 EPHA2 GPT2 STOML2 OAT CIRBP NDUFB8 MARCHF2 SLC4A4 GATD3 SMPD1 HSPH1 NARS2 KCNF1 APP CTSD HABP4 IRS1 JKAMP GPX3 SPC25 MAD2L2 CSRNP1 TCF4 PFAS CD151 CCNB2 ATP6V1E1 NDUFA12 PPP3CC SMIM3 MPHOSPH10 ITGB1 TMEM167B RELA GEMIN2 DNAJC8 UTP4 CTNNAL1 ADIRF CNTNAP1 CBX1 PLOD1 ACTG2 MYL12A XYLT2 CYB5R1 MCRIP2 HMGN2 AMD1 CTSZ CEP78 ISOC1 NAAA OSGEP RPA1 GREM1 MKI67 CPO NOG TMEM150A IFIT2 FILIP1L SCD NHERF1 H3-3A TOR1B SF3A3 RYBP ZNHIT1 CSTF2 NUP205 ABHD16A ACAA1 PDCD6 H4C3 B4GALT5 APH1B HMGB2 TNFAIP1 TNFRSF10B TRIM59 COL16A1 ATP6V0B PARL OSGIN1 PPP1CC TIMM22 EEF1G KIAA0586 KIF22 GPRC5A ZFPM1 CDCA3 NDC80 SRSF4 CDC25A KRTAP4-12 DUS4L CEP44 ZDHHC1 IFT25 ORC1 PRRX2 GRB2 TUT4 CEBPZ RNASEH1 TBC1D31 CHD5 SET HSPB8 HINT2 MYL9 ZNF280D FAM13B GRINA NEO1 NIF3L1 ITGB1BP1 MIS18A RPA2 ZKSCAN2 ZFP91 RRM2 H2AC20 WBP4 ANKRD1 FAT1 ANGPTL4 PPP1R10 SPC24 NCAPG TAX1BP1 GAR1 ZNF217 HDAC2 FAR2 DUSP3 NBL1 P3H4 PPAT HBEGF TM4SF1 LYAR LRP10 CYB5A CASP2 TP53I13 ZFHX4 TGFBI SRPX2 POLE2 RPS4X AURKB RASIP1 GUK1 MRPL34 CCDC90B TMEM208 CLDN11 MDC1 SHANK3 CCND1 ECHS1 CHP1 ARL6IP5 TSPAN3 FGD1 SEMA5A MAEA SSU72 KLF6 LIN7B TWIST1 KCTD10 CKB HPS3 SHC4 SF3A2 FAAP20 RRM1 ALDH7A1 MED30 PBK TRMT5 MND1 WRAP53 CYB5R2 NUCKS1 IRF2BPL CTNNA1 CAPG ATRAID TMEM187 FKBP1A MCAM CISD1 PTDSS1 P4HTM RECK VEZF1 STC1 PECR IDS PLK1 DHX38 LRFN3 MECP2 LSM10 MAGOH DESI1 TYW3 RSRC1 SPPL2A SSBP1 MAMLD1 DDIT4L SLIRP SNRNP40 BABAM1 TSPAN10 MID1IP1 THOC2 SETD2 GSTO1 EHD3 MANBA PGAP6 FOXM1 HSPB3 TOMM22 PNPO ANXA6 SEC14L1 GFPT1 TAF1B VWA5A SLC25A39 GRPEL1 SIGMAR1 MRPL48 TRIM22 DKK1 DHX8 VMA22 STAMBPL1 ZNF474 CERS5 KIF15 FZD7 IGFBP6 MOXD1 MMP3 ELF2 CD81 UBE2C ADD1 SHARPIN TPRKB PEX11B WEE1 ZSCAN9 PARP1 RPIA SDSL IER2 HBE1 NPAS1 CENPK MMP10 MRPL12 CRTC3 H2BC21 PLEKHA1 LRRC8C NCOA4 DCLRE1A AKIP1 PCM1 GBE1 TTK BRIX1 TMEM245 RAD54L H2AC18 PGBD1 NR2C2AP PTGES2 KAT2A PIM1 SNX6 TAGLN NDUFV1 ATP6V1A S100A3 RELB EIF2D FANCB ISG15 CRYBB2 TARDBP IKBKG SEMA3A ZDHHC16 NR4A2 NUDT14 BAG3 ZNF22 MARCHF4 RTL8C RBM4 CENPE ADGRL2 RBM14 NUP107 HNRNPL PLK2 ARID4B STK40 SLC4A2 NSA2 FKBP5 PTN NT5E PFDN6 CENPM PAK1IP1 HOXB7 TMED10 MPRIP MPP4 PSAP TBCB GNB1L SPON2 SCG2 TMEM185A EXOSC9 NOTCH1 HAGH STUB1 LIMS2 OLFML3 DERA SLIT2 NUMB TUBA4A SV2A COQ2 TTLL5 NPY4R BRK1 UPF3B TMEM8B SH3BGRL3 EXOSC8 CCND2 GMNN GULP1 CEP15 KIF11 DUT ZNF26 CDC7 ARPC1B TMEM138 PSMC4 PKIA MXD4 MGST3 GNAI2 ARL2BP RAB13 HTRA2 ARL6IP1 TMEM9B TIMP3 ARL14EP NGDN TROAP CAVIN2 SCP2 SHROOM2 DENND11 KLHL13 TRRAP IL27RA NPC1 ITGB3BP SMC2 YIPF3 TNC ATP6AP1 SAP130 BRCA1 PDE5A HCCS CD9 MFGE8 P3H3 SPOCK1 PGD SAMD4A GSE1 RBM25 TENT5A C5orf15 IFI27L2 PTS HNRNPAB NDN SMC4 SCAMP3 PRPF19 SHPK PYCARD HRH1 ACYP2 SLC40A1 UCHL5 ESRRA WNK4 ELF3 RAD51AP1 CSNK1D NEFH ZSCAN18 PRR3 UIMC1 CDK2 RDH5 MCOLN2 EHD4 SAE1 BSCL2 INPPL1 SMARCA5 CXXC5 ZNF581 BAIAP2L1 NEK2 PPT1 FBLN1 LAMP1 ATG16L1 DPYSL2 DNAJC9 MLPH PNN NAT14 SLC52A2 BUB1 IDH3G SF3B1 GPR180 DNER CNIH4 FANCG GMCL1 MAP1A PCSK7 OLR1 IDH2 ID1 RBBP4 TMEM259 NLK MYDGF ZNF232 VAMP3 RMDN3 ZBTB24 TRPC4AP ILF3 CNPPD1 IRF1 UBL5 IL1RAPL1 PAXIP1 NAV2 CHAF1B RFC3 VAMP2 UBE2E1 ODF2 NCAPD2 REEP2 RAB38 CENPU GNA11 WBP11 CDC37 KIF2C TAF5 LSM14A HNRNPA2B1 CYB561D2 SACK1D CENPF ANP32B IGF2BP2 MCM4 CDH6 SRGAP1 FAM89B LSM5 MTCH1 TSEN15 SLC25A28 TAX1BP3 ATP6AP2 CYTH2 SERPINB7 CDK4 PEA15 FAM53C TMEM230 BAZ1A YBX3 RECQL4 ZNF35 MED4 TPX2 CLIC4 PCNT MTHFS SACS FLI1 LYRM1 DHRS7 KHDRBS1 TEAD2 SLC25A4 LRIG1 SIX1 H2AZ1 CCNB1 AVPI1 ZNF215 ITGAE CEP55 SLC75A1 CRIPT MCM3 MOK E2F2 PIEZO1 MYT1 LSM3 ECH1 CLEC11A COQ3 MAP3K20 SERBP1 MAN1B1 MED20 NEK6 H2AC19 LSM6 CSNK2B LAMB2 PMPCA FAM3C RTCA IER3 TPRG1L FOXC1 MRPS9 SLC20A1 TIMM21 MTF2 ZNF148 BCAP31 NOP56 LRFN4 DYNLRB1 PARP12 PPP1R3C MID1 TNPO2 TOP2A PALS2 YPEL5 C1orf122 SMYD2 NID1 RHOB TCIRG1 MAP3K5 HHEX HLX ASNS SETMAR GORASP2 RPL39L CIB1 MYC LEPROT EXOSC2 SEMA6A TRIM21 ZMYM3 TNFRSF14 IPO11 CDKN3 APEX2 VASN PTGS1 NTF3 NUP85 MIS12 WDR1 STK32B HNRNPR GTSE1 TTF2 SH3PXD2B CFDP1 RHBDD2 NPAT DHX29 SMAD4 NAP1L5 BASP1 UHRF1 WDR91 SHROOM3 AP4B1 ZFAND5 PNPLA6 IGF2R CYC1 RASD1 NXT2 CYSTM1 FABP4 MED24 RAB4A CTXN1 WIPI1 CDKN1B CCNT1 SLC16A2 NGF CENPA RBM12B DPP4 MAT2A FIS1 PPP1R7 CAMLG TAF4 IGFBP5 TUBB TUBGCP4 LAMP2 MFAP5 MRAS RAB5IF AK3 PIP5K1C BIRC5 NME3 FCHSD2 GNPTG TNFSF4 COL6A1 CADM1 CDC45 SERPINB1 BST1 TGFBR3 SNX3 STXBP3 JUN MPZL1 DKC1 UBE2T UTP14C RNASEH2A RALY TNFRSF12A DSTN CARD10 B3GLCT NPDC1 DEPDC1B G3BP1 BOLA2 ARHGAP24 HNRNPUL1 RBM4B GLO1 CDC20 CRP PHF10 TGFBR2 GABARAPL1 STOM TAP1 PLK4 TFRC AP2M1 SH3GLB1 LRRN3 TPD52L2 MED19 ANXA11 ADGRE5 CCNA2 CUEDC2 DTNA ANAPC1 PPIG ADAMTS6 ATP6V0E1 CLEC16A RPA3 SMARCC1 RUMY2 NDUFS8 HTRA1 PPP1R14A PRF1 ID2 SHTN1 KDM1A BAMBI FLNC ANKRD28 DLG1 HOXA6 EDN1 PRNP TP53INP1 BRI3 OSBPL8 SHC3 ATP2C1 CERCAM RBP2 MCM2 AURKA SLC10A3 TOP1 HACD3 TMSB15A EXOSC10 BIRC2 KCNJ8 PDLIM1 UCK2 ATP6V1D GDF15 CDIPT SF3B2 TOPBP1 EPHB4 ITGA2 DHX33 ADHFE1 NECTIN2 DLG4 KPNA2 PMM1 FGF5 AS3MT CHEK1 RGS17 TNFRSF1B ALDH1A3 MRPS23 EXOSC4 ADAMTSL4 ACADVL ETHE1 OIP5 PRDX2 GFPT2 EFEMP2 GABBR2 INTS9 NUP153 KIFC1 SLC22A4 TRIM8 TRPV2 NFE2L3 COX7A1 FGL2 PAM VPS72 FCGRT CDH13 HADH FBL GLE1 NAA15 NOL12 TRIM55 EZH1 CCDC88A ABCB10 SIL1 PCOLCE DNASE1L1 BCL3 NAV3 MAP3K7CL TMED9 MLLT11 CBX5 GTF3C1 FBXO33 TOR1A GSTO2 CGGBP1 NFKBIE PRPF4 FBXL2 KIF20A RPS15A ATP5PB TKT GINS2 FADS1 BDKRB1 MNT SLC66A3 PRR16 ITPKA EVL MARCKSL1 MGME1 MCM10 FRG1 CLEC14A SLC37A4 ALDH2 CTSK TSPYL1 CD59 GIPC1 ISCU PSMA2 RNASEH2B POMGNT1 CALD1 VKORC1 SERTAD2 DOCK10 XRCC5 NUF2 RAB2A GDI1 WDFY1 BRD7 TMBIM1 ITPA ABCC3 FEN1 ASAP1
